Paper: PMC3259065
Source: Rummagene, which extracts columns of genes from supplementary tables. Genes are given as human symbols even where the study used another organism, and not in the table's order.

Column: 1756-9966-30-112.nxml--GENE
Caption: reactions utilizing a pull of complementary DNA (cDNA) obtained from leukemia-derived cell lines (Table **1**)  Primer pairs used for PCR reactionsMEIS1MEIS2PREP1PREP2PBX1PBX2PBX3PBX4GAPDHRPL32ACTB
Genes (11): GAPDH, PKNOX1, MEIS2, ACTB, RPL32, MEIS1, PBX3, PBX4, PBX2, PKNOX2, PBX1
